Paper: PMC10703769
Source: Rummagene, which extracts columns of genes from supplementary tables. Genes are given as human symbols even where the study used another organism, and not in the table's order.

Column: 41598_2023_48500_MOESM1_ESM.docx-0-Assays
Caption: discover methylated DNA markers for HCC screening directly from urine, as outlined in Fig. **1**  Supplementary Information
Genes (7): ECE1, TAMALIN, CCND2, BMP4, HOXA9, VIM, EMX1

Column: 41598_2023_48500_MOESM1_ESM.docx-3-AK055957
Caption: discover methylated DNA markers for HCC screening directly from urine, as outlined in Fig. **1**  Supplementary Information
Genes (19): APC, CFTR, COL25A1, CLEC11A, CCNJ, POPDC1, CDKN2B, ECE1, AKAP12, DNM3, DAB2IP, CCND2, CFAP100, CDKL2, BMP4, CPS1, EMX1, CDKN2A, CDH1

Column: 41598_2023_48500_MOESM1_ESM.docx-3-FBP1
Caption: discover methylated DNA markers for HCC screening directly from urine, as outlined in Fig. **1**  Supplementary Information
Genes (18): MT1G, MT1M, GSTP1, KCNC1, TAMALIN, MAP9, MGMT, FHIT, HHIP, FOXD2, H3C6, LYPD3, MT1E, HOXA1, HIC1, HOXA9, P3H2, NDRG2

Column: 41598_2023_48500_MOESM1_ESM.docx-3-NKX6-2
Caption: discover methylated DNA markers for HCC screening directly from urine, as outlined in Fig. **1**  Supplementary Information
Genes (19): OXGR1, SPDYA, RUNX3, SRD5A2, PKDREJ, RASSF1, RBAK, NPY1R, SOCS1, PFKP, NXPE3, RSPH9, SFRP1, PTGS2, SLC13A5, SOCS3, NR0B1, SPINT2, PRDM2

Column: 41598_2023_48500_MOESM1_ESM.docx-3-ST20
Caption: discover methylated DNA markers for HCC screening directly from urine, as outlined in Fig. **1**  Supplementary Information
Genes (15): ZNF154, TSLP, WIF1, TSPYL5, STEAP4, ZNF540, TMEM106A, TIMP3, TBX2, ZEB2, ZMYND10, ST8SIA6, TFPI2, ZFP41, VIM
